Paper: PMC12306060
Gene lists read by software from the paper's tables and supplementary files (Rummagene). Names were converted to human gene symbols, whatever the organism studied; row order is not kept.

Column: 13023_2025_3945_MOESM1_ESM.pdf-8-Gene
Genes (40): AMN, ARIH1, ARNT, BRIX1, C5orf24, CISD3, CLIC4, COL15A1, FADS3, GCOM1, GNPDA2, HIF1AN, HLA-A, HSPA4, ITPRIPL2, KCNAB1, KCTD10, LGALS9C, LPIN3, MSRB3, ODC1, PABIR1, PI16, PJA2, PLAAT4, PPP2R2B, PTP4A1, PTPN11, RAI2, REEP1, RHOQ, RPS29, S100A10, SLC20A1, SPECC1L, STK24, TMSB10, UBE2W, USP22, ZDBF2

Column: 13023_2025_3945_MOESM1_ESM.pdf-9-UBQLN2
Genes (40): AMIGO2, AP3M1, AQP5, CASQ2, CSRP1, DDX6, DUSP3, EGR2, ENPP2, F7, FZD1, HLA-B, HLA-C, HSPB7, HTATSF1, IPO7, ISG15, ISG20, LBH, MAP2K1, MDK, MXRA8, MYOM1, NEO1, NEU1, NEXN, NUDT3, NUDT8, OR51E2, PURA, ROCK2, SPIN1, TBC1D9B, TEX2, TMEM238, TWSG1, UBL3, UCHL1, VPS13A, ZNHIT1

Column: 13023_2025_3945_MOESM1_ESM.pdf-10-PATZ1
Genes (41): ADPRH, ALDH1B1, C11orf91, CASP4, CD55, CDC42EP5, DKC1, FAM174C, FRZB, GAR1, GJA1, H2AX, HEY2, ICAM3, ID1, INSR, IQGAP2, KCNA5, KCNJ2, LPP, MGAT4B, MYO1F, PITPNB, PJA1, POLD4, PPP1R3C, PREPL, PSMB9, PTBP2, PTRHD1, RPL32, S100A4, SERPINE1, SPOCK1, SRL, STXBP1, SUSD5, TANC1, TBL2, TMEM47, UXT

Column: 13023_2025_3945_MOESM1_ESM.pdf-11-AKAP12
Genes (39): ADAM8, ADM, ARAP3, BASP1, BMERB1, C5orf22, CD24, CDA, CFL2, DBN1, DCN, DNTTIP2, ENDOD1, ERG, EVI2B, FLNC, FRAT2, IL1RN, IRF7, ITGB4, KAT2A, LATS2, MAP3K11, MICALL2, NICOL1, NMUR1, PLA2G4B, PMM1, PPP2CB, RAB36, RASSF3, SERTAD1, SMC3, SYNM, TGM2, TSPAN8, TTLL7, VARS2, VSIG2

Column: 13023_2025_3945_MOESM1_ESM.pdf-12-TGFB3
Genes (25): APOL1, BCL3, C1S, CCND1, CKMT2, DNAJA4, EIF4EBP1, GNG13, GPR4, HBA2, IFI27L2, IFITM1, IRF1, ITGA10, MYOZ1, NES, NHERF1, PODXL, RBPMS2, SDC4, SRSF8, TCIRG1, TNFRSF10D, UBE2E1, UFSP2
